Gene lists read by software from the paper's tables and supplementary files (Rummagene). Names were converted to human gene symbols, whatever the organism studied; row order is not kept.

Genes (5): AQP9, CSRNP1, DAZAP1, IRF5, LDB2
Column: 41598_2024_Article_68470.nxml-Table_2-Chr

Genes (13): AQP9, BRD2, CSRNP1, DAZAP1, IRF5, JAZF1, KIAA1549L, LDB2, MCM2, PELI1, PHRF1, PRPF8, ZFP36L1
Column: 41598_2024_68470_MOESM2_ESM.xlsx-ST2-Unnamed_3

Paper: PMC11291488
